Paper: PMC7876141 (part 2 of 3)
Source: Rummagene, which extracts columns of genes from supplementary tables. Genes are given as human symbols even where the study used another organism, and not in the table's order.

Column: 41467_2021_21081_MOESM10_ESM.xlsx-top_genes_FDR05-Unnamed_2
Caption: We found thousands of gene expression correlates of overall SSV burden levels (Fig. **7**)  Supplementary Data 7
Genes (2336): HECW1, RCOR2, SDAD1, ZNF557, CERK, KDM3A, MTMR2, LIMK1, TMEM178A, EPC2, VCAN, WDR76, MAGED4B, MRPL9, PANX1, AFG3L2, HEATR1, DDX21, PGAM5, GRPEL1, PINK1, TTC27, CUX1, E2F2, AMMECR1L, COA7, SLC16A14, KRR1, H2AP, OXSM, ALS2CL, SLC27A1, GANAB, ZNF614, ULK4, DHX15, ST6GALNAC2, SPC24, BBS7, SEMA6D, SSUH2, FAM91A1, RPL39, PAQR6, S1PR1, ADAM17, SUFU, EXO1, MZT1, SH3GLB2, TBC1D9B, TPP2, E2F7, METTL18, LSM5, LIX1L, ADCK5, MCTS1, ZBTB33, COL5A2, FASTKD4, MED16, SSR4, SERPINA7, PNKD, R3HCC1L, HIF3A, METTL24, EPM2A, SAP30, AR, DNAJC14, PRPF4, SLC39A7, ZHX2, DUSP22, ZNF816, HMMR, DPY19L3, CCT8, SACS, USP1, CLP1, KLF8, CKAP2L, FA2H, LYPD8, OBI1, NDFIP1, HSPA2, PCNA, NT5DC2, PTPRM, ZFHX4, VPS53, CBX2, EIF2AK1, GALNT10, HIPK2, SLC35A3, CISH, HS2ST1, TST, POLE3, OR10AC1, TIPRL, NDUFB10, SMN2, STAG1, ARPIN, TYW5, PACRGL, LINS1, CEBPZ, ATG2A, HSPD1, DAO, RND2, STXBP5L, SYNDIG1, KANSL2, DHRS7B, EGF, XPO5, UAP1, WBP1L, FXYD1, OR2M3, SASS6, VCPIP1, DNM1L, PMAIP1, COPS2, LMAN1, PLCH2, TBX15, FEN1, ALAS1, ENTREP1, NDC80, ABCA3, DENND10, TOPBP1, AMZ2, ORC6, FKRP, NPTXR, SIRPA, EDN2, ACAA1, SUPT16H, RRM1, BRCC3, WDFY3, FOXM1, JUP, AP4E1, VARS1, FBXO44, ACSF2, RAB33B, LGALS1, ARL6, WTAP, MAGOHB, UPRT, MARVELD3, CHTOP, ADAP1, MYOM1, LRIT3, MGME1, PPP1R16B, IQGAP2, ANAPC7, MTIF2, TTK, MYLK, CHM, LRP1, PTOV1, CCT2, NAV1, NTRK3, COTL1, ZNF682, SLC27A4, RCAN3, P2RX5, CHD3, RAD51AP1, H2AC11, GNA12, E2F8, WDR43, EHF, UBA2, AMT, KDM3B, ACTR5, PLAGL1, MOCS1, TNPO1, PTPRE, AKTIP, SSTR1, KLHL36, ARHGDIA, ABHD3, TMEM163, CBX3, PSME3IP1, AMOT, IPMK, ZWILCH, SLC6A1, LSR, TEX10, ETAA1, EDN1, ACKR2, SSX1, CENPN, AMER2, ANGPTL6, GRIK1, NHERF1, CDC14C, TAS2R30, KLHL32, TMEM131, CHAC2, TERT, CAT, ZNF195, ZMYM5, E2F6, CPEB4, TSHR, UBE2E2, SCUBE2, DMRTC1, RRBP1, CHL1, LIPT1, NR2C2, EPB41L4A, IARS2, GSC, DCAF13, ZW10, PBX3, UBE3C, PIK3CA, NTNG2, ZNF644, GRIA4, TUBB, CSTF2, CEP55, SYNPO2, SYNCRIP, PPIH, RPS18, CST3, SLC30A2, HMGB2, SEC14L6, WDR4, PPHLN1, ARL9, ABCE1, KCNMB3, PLSCR4, ZCCHC9, FRMD5, NT5C3A, ACP1, PIGZ, CHRNA5, ZMYM6, UNC13B, RNF141, ULK2, TRIM48, PSMB4, IQCB1, NTM, SMCR8, ZNF701, VTI1B, MUC12, ABCB11, THOC1, YRDC, KIF1C, STX8, CDCA2, CLGN, IMPDH1, EEF1B2, IQCC, PUM3, ASIC1, SUV39H2, NET1, PWWP2A, SLX4IP, TAF9, TMEM108, ACADL, HELB, POLA1, MRPL50, GSTM2, LIN9, PEBP4, EPHX3, PCDH7, ZNF451, FAM221A, CSMD1, LCAT, PBK, ATF7IP2, SYT9, NAA20, CDKN2A, TAF13, WDR5B, PLPP4, TPCN1, PCSK1N, FAF2, FARSB, ZNF549, TEX30, LDHD, PDK1, MND1, TRAPPC1, SKA1, ANKRD26, WDR75, UBE2T, NKX3-2, MTERF1, ESPL1, C4B, WDR35, DPH2, DNTTIP2, BLZF1, PDS5A, EIF3M, AK3, POLR1E, ZNF3, ARHGEF39, SNX21, PRAP1, CSTF1, POLR2J2, BRCA1, CDC45, RBM34, RPLP0, HES3, DDX49, USP43, SNX33, LFNG, TRAPPC9, HAUS8, TMOD2, GBE1, DHTKD1, DEPDC1B, EIF2AK3, LYPD5, WDHD1, KIFC1, KSR1, GPC4, MIER1, CERS6, CACNA1I, PRODH, GAB1, LPCAT2, SEC61G, LRTM3, MCM8, SCNM1, ZNF530, MAF, CACNG4, SLC7A8, SMS, GNL3L, TMEM132D, TMT1A, RUMY4, ZUP1, PTPRJ, RPF1, SPACA6, ADAMTS2, RAB4B, PTTG1, ZNF468, ANK3, ATP8A2, RPP40, ADSS2, STT3A, CYP27A1, TRAIP, PDIA6, AJAP1, ZNF551, ECHDC2, WWP2, PCED1A, SACK1G, CDIP1, CCDC134, TAF1L, PCID2, ZNF669, CTAG1A, EIF2S3, GET4, GORASP1, MRPS28, RBM12, TBX5, BAG2, GPHRA, CSNK2A3, DHX35, CADM4, PKD1L1, CRYL1, YAE1, TXNRD1, RPL36, TBC1D14, HAO2, GRIK5, ATAD2, CKS2, STK32A, POP1, NUDCD1, COPG1, TMCC3, SERINC5, MRTFA, UBE2J2, PMM2, PHF21A, EXOC6B, CSNK1G1, EFCAB7, MOB4, MED1, RELA, CES2, SBNO1, EPHX1, NTN4, SHISA4, MAP3K5, WDR46, ZBED8L, MECOM, PRDX4, DARS2, PSMG3, P4HA1, ZNF84, PTPN23, DCPH1, ASNS, MAN1C1, GSTM5, CFAP97, MCMBP, ZNF480, SLC25A14, UTP18, RAB11B, FOXJ3, PGAM2, GTF2H3, KPNB1, NFASC, SDCBP2, SNRNP48, ZNF626, SOX10, AMER1, GNPDA2, RSL24D1, ALG6, NHSL3, MSRA, TMEM68, USF2, PIWIL2, ECEL1, KIF14, ZSWIM5, ABCB7, TIGD1, MYBL2, TMPO, KIF20B, CYP4F12, ZNF695, GSTM3, FHIP2A, DDIT3, CCDC59, NUP205, TYW1, SLC6A13, PIGW, ZMYND11, POLR2K, TMEM161B, REPS2, KBTBD11, JAG2, PACS2, ZNF527, ZNF700, ZNF675, MED10, SLC20A1, TLX2, ABCC2, CEP57L1, MAOA, RRH, PPARA, DEPDC1, TRIM62, WDR33, LHX2, EIF4H, MMGT1, OSBPL2, NOM1, FBXO48, GSDMC, TWIST1, GPN1, ZNF525, ZNF648, ARHGAP11A, OPCML, DPP10, ADARB2, DENR, HSP90AB1, HARS2, CSPP1, OSGEPL1, ZBTB11, SMC6, RAD18, ORC1, PACC1, XRCC2, QSOX2, MITD1, ZNF766, CMSS1, FNDC5, IFNGR2, UTP15, POMGNT2, DUSP11, PRP4K, RIF1, PSMD1, SLC39A1, CENPK, AFG2A, FRY, ATP6V0A4, ADAMTSL4, RANBP1, PSMA6, PIK3C2B, ZC3H8, POLD3, KDELR3, TOX2, RABAC1, BTF3L4, DGKG, HDAC5, DPM1, TDO2, TMEM182, PUS7L, SPAM1, BZW2, SSB, COL20A1, COL9A2, IQGAP3, WDR11, IDNK, ADGRB2, ZFR2, ZXDB, MLLT6, CACNA1H, CPAMD8, CYP7B1, ESX1, NIPAL3, RAB39A, KCNAB1, TAS2R31, DMKN, GAL3ST1, RP9, POLR3F, FASTKD3, PRAM1, KIF20A, GCOM1, NLRX1, UXS1, CCDC187, UBE2Q2, ADGRL1, PDIK1L, NRN1, ZBED4, NKAIN4, MALT1, TMEM237, TMEM243, SLC30A10, LRRC70, CHD1, NUP153, PARS2, KHDC4, ADD1, MRPS10, NICN1, RPEL1, DNAJC2, PINLYP, GNAI3, TTC32, SUPT3H, DTHD1, BCKDHB, CCDC15, CHST11, LGI1, ALG8, KIF4B, UBAP1, SESTD1, ZNF92, WWC1, E2F5, ARSA, LBX1, SFR1, MTREX, PAGE2, PPIF, SLC25A18, STAMBPL1, CCP110, ALMS1, PPP4R3B, MDGA2, SMG8, FAT4, GASK1A, ATXN7L2, GOLGA5, NGDN, ALPK3, ZNF410, ACSM5, SLC12A1, ZNF367, RPGRIP1L, JAKMIP2, RTCA, TMEM129, GAS2L3, LCN10, STYX, CEP76, DTL, CDC25C, RPN2, SENP1, LYST, OR8A1, OTUD7A, ANKFY1, ARHGAP31, ITPRIPL1, GLMN, AMMECR1, DRG1, ARHGAP27, AKR1C2, GPATCH11, ANTKMT, ELMOD2, S100B, TMX3, RETSAT, GIPC1, TOM1L2, CMTM4, TAS2R8, LDB1, GALT, SNX1, RAD51C, PYGM, RAB6A, CAB39L, CLDN11, ASPM, GTF2H1, ZNF417, INVS, CSE1L, GPR52, RAN, RPP25L, LSM11, RHOBTB2, SCNN1A, POLR1A, SSBP4, MAZ, LTC4S, CIP2A, CEP162, ANAPC1, TBX1, NAA60, SLAIN2, RPA3, HMGN4, ADD3, M6PR, HAUS2, DDIAS, ZFAND2A, TMED2, FAAP24, LENG9, CRADD, CD19, KIF7, SPECC1L, CYB5R2, OR2A7, HYI, ZNF761, LLGL1, RNMT, RILPL1, F3, NEK2, ZNF567, FAM186B, ZNF121, PAQR7, SEC31A, HEXB, GABARAP, UCHL5, NPRL3, ACYP1, KIF11, SLC38A6, PARPBP, MIS18A, PBDC1, SIRT2, CORO7, PLLP, ADRB2, JRKL, TAS2R20, PALD1, MRFAP1, SH3D19, KIF2C, LTV1, CCT3, KTI12, HAUS3, ZNF605, ZNRF2, ZNF93, ASB13, MARVELD2, SLC22A17, VSTM4, GINS1, C4A, TBK1, LGI4, MEGF8, PI4K2B, NACC2, ZSWIM3, KNTC1, NUP160, NCAPG2, SALL2, CLDN1, DNA2, MAST4, INHBE, MTRF1, MGLL, UFM1, ZNF215, XPOT, SGPP2, RAB6B, DHX36, TNS2, RRP15, MYRIP, SLF1, VCPKMT, CASP7, ASAH1, PABPC4L, PELI1, ADM2, ZNF786, URB2, SYTL5, MMP24OS, NVL, SNRPN, FNIP1, ZNF709, TJP2, HSD17B4, BDH1, LGR4, HYAL3, ILF2, XPO4, APLNR, RNASEH1, PCGF1, TMF1, PRC1, DAB2IP, MED17, RBMX2, EPRS1, ENTREP2, BCAS1, RALGAPB, EHD3, CDC20, COPS3, ATP1B2, YARS1, INPP5K, CEP192, CALU, SLC4A7, CHD5, SPATS2, ETFB, CCNB1, DENND2A, CISD2, CDK5, BOLL, DNAJC15, PSPH, CKS1B, EIF2S1, PSMC6, KIF15, MLLT11, CDKN3, NSUN3, RRP1B, SLC24A4, ZNF281, RBM8A, PDE6D, KLHL33, RASA1, SNW1, NCAPH, TULP3, ARMCX5, ATP1A2, TMEM134, KIAA1586, PUS10, NEIL1, BORA, GRHPR, RACGAP1, ZNF600, PLEC, ZNF827, LRRC4, CWC22, RANGRF, RASIP1, TRPM3, TMC5, DDX53, TERF2, RUBCN, EPDR1, MFGE8, DEF8, SLC30A6, ATF4, NONO, GFM2, PLXNB3, HIP1R, FAM110C, SULT1A1, DNAJC16, WDR12, RPGR, ZNF641, RPS6KA5, GRAMD1C, ZIC3, NDUFA3, THOC6, FANCD2, GNPNAT1, TNFSF12, PPP1R1A, SIGMAR1, TMX1, MTCP1, CLMN, TAS2R10, SMDT1, SCN4B, CASP8AP2, PLG, PAGE2B, CHAC1, KY, UBXN10, KDM4A, GAB2, SRPK3, KIAA0586, HRH1, SFT2D3, ZBTB4, CYP46A1, MGAT5, PMPCA, TPRKB, YIPF4, CDH3, CCM2L, PMS1, PWWP2B, NBPF4, PRIMA1, FKBP14, KCNJ14, MED12L, ETV3, PPP2R2B, WFDC2, ODF2L, MSRB2, EFNB3, LRPPRC, FUBP1, POU2AF3, SLC22A15, TRPC6, TNFRSF18, OPTN, MED8, H2BC5, CENPF, PTDSS2, PIP4K2A, L1CAM, ZNF829, MYH14, MAMDC4, MCM3, VIPR2, CDKL4, RCC1, TIPIN, HEATR5B, CDKN2C, KLHL41, OR8K1, HOMEZ, IGSF1, CNIH4, TMX2, CHMP1A, KIN, ZFYVE21, ZCCHC24, ZFP82, NANP, CSDC2, SCML2, DEAF1, PDE11A, RARS2, SELENBP1, ZNF572, ZNF543, CDT1, PARP16, LRIF1, SRPRB, DHX9, CENPU, TMEM219, AHCYL1, SLC25A51, GNL3, ZNF182, ARHGEF10, MTBP, MAP7, ALAD, TRAK1, MRPS35, SNN, CHKB, CDK4, LMNB2, FAM181B, ANKRD55, ZNF280C, PTRH2, SNRNP35, VANGL2, ESCO2, PRPF3, YTHDF2, GBX1, TP53I3, SPOCK2, HDAC7, CYP4F2, RANBP3, SRFBP1, CNOT11, ODC1, STEAP1, MOCS3, TNFAIP6, ORC2, TLX1, RECQL, LRRC69, ELL3, ZCCHC4, ZNF655, CSF3R, KCNC3, HMBOX1, TMEM39A, RYR3, U2SURP, PSD4, ZNF473, CDK2, CLDND2, TNPO3, GBGT1, TRIAP1, NMNAT2, HOXD9, ZNF76, SLC25A32, AK6, CCT6A, QPRT, ZNF516, XRN2, CRABP2, PPARG, SCRN2, FBP2, UBALD1, ALDH2, SLC25A23, RFWD3, CDADC1, ACTN2, ITPK1, TBC1D17, PAGE5, MPLKIP, GOT2, JAZF1, TOP2A, PI16, CENPE, SLC12A4, DSCAM, THAP9, TNXB, ZNF148, ALDH6A1, NEMP1, TIMM8A, ZNF836, CPSF3, HSPA4, TGDS, MELK, EMILIN3, RSL1D1, TRIB3, XKR4, ZFP37, TMEM61, NDST1, ENDOU, ZBTB24, CHST8, PSMA4, XRN1, PALB2, ZBTB26, VRK1, BRCA2, ADAT2, HTR3D, GOLGA8T, CPNE6, ZNF830, NXT1, SDC1, ZC3H11B, HOXC10, NKD1, ARAP3, MMP11, MNS1, TANK, ARRDC3, SUZ12, FASTKD5, ALDH7A1, ASRGL1, ZNF428, TDP1, GNG7, CTSF, POLR2L, UTP25, TMEM70, PRMT5, PRR3, FDXACB1, GNL2, FBXW4, RUMY3, SLC41A3, EZH2, DDX55, LIMS2, PRRC2C, TRIP13, ERCC8, IBSP, XAGE1A, STX7, CACNA1A, YY2, RASGRP2, RMND5A, PITX1, ZNF569, DDX56, DGUOK, YARS2, LHPP, AUNIP, LMCD1, TCEA2, CKAP2, TALDO1, PCDHGC4, KAZN, TMC2, ZNF560, PIP4K2C, EMC8, HNRNPL, CEP295, NUF2, BOD1, AARD, H3C2, STARD3, CRISPLD2, ZNF566, BRINP1, TXLNG, CENPP, MROH6, RDH14, TRNT1, GEN1, NSUN7, PHF5A, ASAP3, MRGBP, ZNF490, SRGAP2B, IL7, RAB4A, WDR89, PLIN5, LARS1, HSP90B1, NDUFAF7, CCNJL, PRR11, MEI4, MLNR, GUF1, RNF169, MARK4, AQP5, SDE2, DYNLT2, ZNF770, MT1F, ZBTB2, DCAF17, THSD4, ABCD1, PACS1, PPID, CDK1, RIOK1, KAT5, SLC6A20, UBE2G1, TCF20, CENPL, MRAS, DNAJB12, RASSF2, LIAS, DDX27, POLR2C, PAIP1, SRR, ELP2, POLR3C, MEX3A, KLHDC9, ANKRD61, P4HB, CTNNBIP1, MMP25, SP3, RANBP2, SLC29A2, GLRX2, ZNF140, GLTP, MYO5C, NR2C2AP, HJURP, NOL8, NAT10, EXOSC9, MPHOSPH10, GHRH, PURG, NOL11, GPR174, SNRPE, IKBIP, CEP95, RHPN1, MYNN, PLPPR1, GORAB, GALNT4, EXOSC8, GPR162, RHEBL1, ZNF317, GAR1, PCP4, SPSB2, MFN1, CHCHD2, FASTKD1, ZNF207, ZNF670, CYP27B1, FAM229A, RPL9, CHRNA9, GPATCH4, DONSON, SLC28A1, B3GAT2, ZBTB35, VPS33A, ZNF791, IGSF9B, TADA2B, CDCA5, SNX25, ZBTB16, MRPL42, PRIM1, CENPA, CEP20, TMEM94, CNTN2, CLSTN2, KLF2, ZFAND4, PPP1R12B, MAD2L1, BIRC6, FASTKD2, GNAO1, SPG7, SLC9A3, GSTO2, KIF4A, FRMPD3, ARHGAP11B, RNF216, RYK, SRSF7, RNFT1, TARS1, TAF12, PLEKHG1, RBMY1E, COX19, ABHD17A, WDR62, CHAD, ZNF90, GLE1, BOP1, GPSM1, TAS2R13, MON1B, RMND1, ZFAND1, ZKSCAN4, TP73, UTP4, AKR1C1, SPMAP2L, IRAK1BP1, DDX20, MINK1, ZRANB3, TRIM32, ZNF618, NAB2, EPB41L3, BUD31, GCLC, BAZ1B, SNRPB2, CCDC160, HNRNPC, MAP3K7, RPAP3, SNRPG, HSD17B12, FKBPL, GSG1L, RBBP5, OTUD3, PSMA1, TRAPPC6A, KIAA2012, PLAA, NRAS, ZGRF1, ATXN1, ACOX3, CHP1, MPRIP, CDC5L, SMARCAD1, TSR3, FBH1, MTHFD2, CLSPN, INTS4, NKRF, MGAT2, ERBB3, TMPRSS5, GTF3C3, PPIL4, SOX15, GOLM2, KLHL3, VAT1L, ADD2, ICE1, MKNK1, ATP10A, KIF18A, ZDHHC3, ANXA3, CCNF, EPN2, UBAP2L, DDX50, DHRS2, PARP8, POLR3G, MED29, ARNT2, CMTM5, DOCK6, SLC15A2, PCDHB5, PAPOLA, MOSPD1, SLC1A5, PAMR1, DAXX, CACNA1D, SLC66A2, RFC4, FOXO4, HDAC2, TGS1, HMGXB4, POPDC2, DAP3, FANCF, MRPS17, ROCK2, ZNF184, CARM1, TFEB, NDRG2, LARP4, FBXO5, PLK1, ZNF506, POLA2, POLR1F, EIF2B1, METTL21C, RPP14, PEX1, KBTBD2, ACADS, ATP11C, PGBD1, NUP85, ERCC6L, CEP63, RINT1, USPL1, SMG5, CENPH, CREB3L4, CPLANE2, HNRNPA1L2, EIF2B2, NWD1, POLH, RANBP9, CD160, CDCA4, NDN, TICRR, ZNF558, TIGD6, ZNF43, DIAPH3, EBF3, RND1, NARS1, CERS4, CLSTN1, RAB10, HSD17B14, SET, SORCS3, UHMK1, LRR1, RMND5B, EMC10, SCNN1B, PABPC1L2A, GRK7, POC1A, ZNF623, ZNF239, NBPF6, MAP7D1, GTPBP4, UBN2, CAPN2, UBXN8, WDR19, ANXA2R, SORBS3, SLC25A11, PCDH15, WDR86, USP46, PPP2R3C, ESCO1, POLR2D, SERP2, YWHAG, RASA2, SULT1C4, SFRP4, MVB12B, APOD, ZNF284, PLK4, RNF139, TMCC1, SLC35E1, TNR, KLHL15, RGCC, EME1, ERICH2, ZNF354B, HAX1, GTSE1, ALDH4A1, MAGOH, RNPS1, FAM76B, KLF15, MARS2, DSCC1, COPA, TRIP12, BAALC, ST6GALNAC1, TSTD1, ERICH5, GOSR1, GPD1, MASTL, ENTR1, CYP4B1, ATP10B, POC5, KCNH6, SEMA3B, CYP27C1, KDM4D, CENPI, PRPF40A, ITCH, CPSF6, CCDC190, TIMCC, CDC40, RARS1, SNX22, ZBTB6, AURKA, ZNF888, ZNF547, PECR, TAF7L, ZNF319, DHRS1, ERMP1, PSMA7, NFXL1, NAP1L2, ZNF234, WARS2, NES, RRAD, DHRS3, ALYREF, FBXO39, RAI2, TMEM69, NR1I3, NIFK, LRRC40, ZNF492, ABHD4, PITPNA, RASSF4, ALOX12B, CCDC77, LTN1, RPL36A, LYPLA1, CYB5D2, ESF1, SDR39U1, XPO1, ASCC3, MAD2L1BP, HVCN1, TAF5, MTFR1, SPIN2A, SKA3, SHE, DDX46, MRPL51, BRIP1, PAXIP1, DSN1, ADNP2, OBP2A, AIFM3, CCT4, PCDHB9, PSMD14, UTP14A, FCSK, USP54, CCSER2, BUB1, PIR, HELZ2, KCND1, CLPTM1, PBLD, PSME4, POLR2B, ACAA2, SIDT2, POC1B-GALNT4, EOGT, DCAF5, HUS1, AURKB, VMA21, TMOD1, H1-5, TMEM229B, GEMIN6, PSMC3IP, CCDC85A, OIP5, CACYBP, MCM10, NME2, LPP, ITGB3BP, ARPC1A, DGKD, NCAPG, CCDC28B, MMP23B, ZNF491, BMP10, ZMYM1, EFNA3, LPCAT1, NUP155, LRRC59, ARHGEF5, ATAD5, HSPH1, MCM7, INTS2, CLCN5, ZBTB39, ST7L, CUL4B, EPB41L1, IRAG1, RBP1, RGS11, FANCM, MEX3C, ZNF843, SUSD4, SORL1, LIN54, CDCA3, DFFB, PGBD4, TCERG1, SLC30A7, OR2B2, GOLPH3, MMS22L, PEX13, ZNF256, POGLUT3, NLRP1, NUS1, TECPR2, FAM111B, RBAK, GPR27, SEC22A, MPL, SMCHD1, SAAL1, CNTLN, TAS2R46, KPNA2, ZFP36L1, DDI2, ISG20L2, CYP3A7-CYP3A51P, PODXL2, TYMS, PUDP, VWA5B1, CLN8, CDC42BPB, PLEKHA2, MFSD11, OR8B12, FKBP8, POLR1C, CAPN1, TPGS1, SCYL3, H2AC15, NCAPD2, ZNF550, CYP2A7, SYCE1L, ZNF616, RBM48, GTF2H2, DNAAF5, FAM3A, LRRC58, NDUFA13, PPP1R14B, CES1, REV1, SBF2, ZNF2, CARS1, SLBP, NUSAP1, ITSN1, TRIM4, UQCRHL, PERP, PHLDB1, BAIAP2, PTGDS, OR5M11, NEIL3, DLGAP5, CNPY2, PDLIM4, CNOT10, HPRT1, MTO1, SLC48A1, POLQ, KLHL20, HTR4, RGPD3, IFT56, PLAAT3, FAF1, CD200, TOP3A, RAMP2, TXLNA, RLBP1, LARP1B, MYO3A, EIF4E3, SUMO2, DBF4, APBA1, PSMG1, ASNSD1, PAWR, ABHD13, AIMP2, H2BC15, NKAIN3, UBE2C, MCM6, CRAT, ZMYND19, EIF2B3, ABAT, MTFR2, TAAR1, MECR, SLC30A5, ADCY6, NDC1, CCNB1IP1, CELF2, FERMT1, TTC21B, TFRC, COMP, SSBP1, MMADHC, TMEM53, SUCO, TRMT2A, TEX12, SLC26A9, PABPC1L2B, LYPLA2, ATP6V1E2, ZNF841, PHACTR2, SLC35E4, RPL36A-HNRNPH2, MVD, KIF13A, PYCR1, IL11RA, EXD2, ATP7A, COX4I1, NME7, TNS3, SH2D5, CDYL2, DELE1, SEC22B, JMJD7, ZKSCAN5, CFAP44, MTA2, YME1L1, TMEM256, ZNF146, PHIP, PDCD5, WSCD1, SLC44A2, EIF2A, GGPS1, MSANTD3-TMEFF1, SMC4, AKNAD1, ZNF385A, SCX, TNFRSF21, ARL5B, PES1, RAD51, CLEC16A, SLC35B3, ECT2, BCAR1, REEP2, ABHD14A, SLC12A7, RMDN3, DENND2B, BLOC1S6, DTWD1, SLC1A1, RPF2, ZNF773, PLEKHD1, BLOC1S1, TXNL1, NMNAT3, NHLRC4, BAZ1A, INTS7, PADI2, ZNF362, SACK1D, ATOH8, TBCA, SLC22A3, EIF1AD, PPP4R4, H3C7, TCEANC2, SRP72, PLEKHB1, TRMT11, LYAR, SAXO6, TTF1, IFT70A, TTC36, CYFIP2, ZNF85, GNAI2, TMEM25, CCNA2, SRSF10, TENM2, BAG1, MMP28, PMS2, NPPC, PDLIM2, POLE2, MASP2, RLIM, RYR1, VLDLR, DCLRE1B, RNGTT, MEGF11, PSMA3, NDUFS7, H4C7, CDC25A, ASB7, MYSM1, MRTO4, RHNO1, MUSTN1, RBM26, TRMT10C, ITGB1BP2, ZNF202, TEX2, SHMT2, TAS2R14, GDPD5, COMT, WDR3, STIL, AGFG2, CAPSL, CLIP2, MEP1B, UPF3B, PFDN4, FIGNL1, TTI1, CDCA8, FLVCR1, PLPP5, NAA16, FHIT, KIAA1755, KNSTRN, PPP1R13B, BTD, MICB, CALCOCO1, ABCB1, OLFML1, RRP36, ZNF467, SH3BGRL2, SMC2, IPPK, WFS1, ORMDL1, NOL10, GCGR, FAM216A, IFI27L2, SPAG5, ABHD11, LPAR4, SNX16, RPL7L1, SNRPD1, CDKAL1, NUDT15, N4BP2, MOB3B, RBM4, COQ10B, NOC3L, GATAD1, ZDHHC4, TMEM167B, ZNF66, NEBL, ZNF77, NPW, NOP2, GMPS, TMEM126A, SMC3, HSPA9, NME1, HRH4, SLC35D1, BHLHA15, XYLB, MKI67, SLC24A3, CAMK2G, WRAP73, SLC6A3, MYO15B, TOMM22, SPTBN1, LY6K, HEXIM1, PCDH18, EIF2S2, ZFP69B, ARG1, H4C15, ALKBH1, MYO16, PLEKHA6, ITM2C, INO80D, LYG1, RBM12B, LRRC4B, SLMAP, ITGA6, LRRC75B, KANK1, CNTRL, FANCB, AKR1E2, PUS7, NXNL2, NOTUM, BUB1B, GLUL, ZNF726, SAMD9, USP16, CYP4F3, RNASEH2B, PSMD12, MYZAP, ZNF575, CUL3, HDGF, DMRTC1B, GPD1L, LRRN2, SSTR5, MSH6, ZSCAN22, ZBED3, GPR153, ENHO, SMC1B, GPHRB, TATDN1, RBMX, TIFA, EIF3B, KCNIP4, ACOT7, CCT5, WWOX, ACYP2, HDHD2, BLOC1S5, NAA25, MED11, COPB1, PPP1R2, BNIP3L, SSRP1, EFTUD2, TMEM87B, NFE2, DOCK9, FAM124A, MSRB1, METTL2B, EXOSC2, MED23, NAA15, NAALADL1, TUBE1, DDX18, CCNB2, WDR18, LYL1, DGKA, MOB3A, ATL2, EXTL2, SMURF2, GOPC, ODAD1, RFC3, CHEK1, TMEM8B, ARMCX1, CDK7, CAMK1D, BBS10, POSTN, BIRC5, ZCCHC8, DCLRE1C, SMAD4, PLEKHH1, PHOSPHO2, DDX47, KLHL26, SUPV3L1, PSMA5, WARS1, SPC25, ATG4A, ULBP1, PAK1IP1, LLPH, MYOT, FRAT2, RPS6KA2, MTUS2, CITED4, TGFA, DDIT4L, PLEKHG3, GMNC, DUSP15, TRPM7, LSG1, MIF4GD, ANKRD49, RRN3, BTAF1, PDIA4, TCP1, TMEM160, NOP58, HSPA14, FKBP7, GTPBP10, ZBTB47, GRIA1, BMS1, RPAP2, ASTN2, PKP2, UBXN6, IARS1, ZNF416, METTL4, RHOB, SNRNP40, MEGF10, TP53RK, IL17RD, TAF1D, LIG4, ZFP92, JAG1, YKT6, H2BC17, SLC2A1, ZNF580, XKR9, AVL9, THOC2, TAF4B, EVI5L, MGMT, REEP5, BRIX1, PSMC1, UGCG, GDPD2, IFI27L1, UTP20, DDX52, DNAJC10, CCDC138, SETX, RTKN, HSPE1, SUMO1, ZNF486, RAE1, ATP13A4, CHADL, MAK16, RUMY2, CHEK2, SSPN, B3GNT7, ZNF681, DNAJC9, RAD54L, ZNF891, RAPGEF3, MRPS30, TTC4, NAT9, SLC71A1, LCN12, POMC, TAF1, TBC1D23, ZNF14, SUPT20H, CEBPG, NDUFA9, PRKDC, COIL, SOX17, TOB2, RRM2, IL13RA2, MT1M, FANCI, PIBF1, TAS2R43, AKR1C3, MORF4L2, CHST15, MDM2, CDC6, CUEDC2, APCDD1, TPX2, TFB2M, RAD1, GATA5, GPR179, SLC10A5, HPD, CHAF1B, PRIM2, DMAC2L, PPP1R13L, POLR1H, TNFRSF13C, RHOU, GMPR, SNTA1, ATR, STIM1, UBE2W, SLC27A5, UQCRH, METRN, FADD, ALKBH8, THNSL2, TPSG1, SMOC1, DNAJC1, CCDC18, SP2, NUP107, PLEKHA7, SLC43A2, ZNF300, MTMR7, XRCC6, ZNF805, SLC14A1, TAF1A, TK2, MTX3, WIPF2, OGFRL1, STIP1, MRPL30, SLC36A4, LAMP3, GPR17, BCAS2, NOP56, TFG, TROAP, ZNF639, NLGN2, NT5C1A, FBXO43, ITGB4, DDX39A, SHCBP1, PPIP5K2, ZNF845, RAB1A, XPNPEP3, WDR36, CYBA, OR6A2, FBXL17, PSMB10

Column: 41467_2021_21081_MOESM10_ESM.xlsx-Terms_with_Genes_up_SV-Symbol
Caption: We found thousands of gene expression correlates of overall SSV burden levels (Fig. **7**)  Supplementary Data 7
Genes (1447): ABHD3, TFB2M, TARS1, TAF7L, ASNSD1, CDCA5, CEP192, KRAS, CLP1, PHOSPHO2, PRELID3B, TIPIN, PRPF38B, TBX15, TUBE1, FASTKD3, TATDN1, ITCH, ADAT2, ZBTB33, TAS2R13, RPL7L1, TOPBP1, PRRC2C, UTP18, GNL3L, DGUOK, ZNF551, KIF2C, KNSTRN, NCAPG2, YWHAG, TNFRSF18, MGAT2, SUPT20H, NT5DC2, UBAP2L, SKIC3, RBM8A, UTP15, CHD1, PCID2, MZT1, NONO, ALKBH8, PGBD1, ZNF726, ZNF304, SERPINA7, SMG5, RAN, INVS, SLC25A46, ZNF410, HSPD1, TIGD1, ATG12, MIX23, USO1, TAF9, TMX2, TULP3, PGAM5, ZXDB, FAM161A, FNIP1, ERGIC2, ZCCHC8, MCM10, PAPOLA, TVP23B, IFT56, HNRNPR, DEPDC1, DENND4A, CNOT2, DNAJC14, COQ10B, PRPF40A, CENPI, KLHL8, MMGT1, KIAA1586, ZNF888, UPRT, CDKL4, SNW1, RAD51AP1, ZNF148, XRCC5, GAR1, TIMM8A, GANAB, OIP5, DBT, NOC3L, LRRC59, LYAR, ZBTB2, LMAN1, TOMM22, MED23, CEP295, MTBP, ZNF202, MTREX, ZNF300, ZNF66, RELA, LIG4, LTV1, AK6, ATAD5, SPC24, DONSON, ZNF107, IPPK, SACS, WTAP, RBMX2, MRPL51, MRPL1, EFNA3, ERCC6L, FANCI, INTS7, FAM186B, HEXB, YTHDF2, CHAT, PIP4K2C, POLR2K, EIF3M, GATAD1, XPO1, FAT4, EIF3B, CSTF1, CKAP2, PTRH2, CDKN2C, CDCA8, HSPA9, USP33, MYNN, ARMC10, LIN9, HUS1, JAG2, CARS1, AAGAB, NDC1, NARS1, STIP1, METTL2B, TAF13, MRPL50, DDX50, DSN1, SCX, ZNF184, RSL24D1, PCDHB5, RPGRIP1L, SPATS2, ODF2L, FAF2, CEBPZ, KIF14, ZNF480, TMEM230, CKS1B, LSM11, DHX9, GXYLT1, PRDX4, CHTOP, ERCC6L2, USPL1, THUMPD3, EOGT, MTIF2, GOPC, CDC40, CAND1, SMC3, COPA, CNTLN, NUB1, ELMOD2, RBM12B, ZNF491, PBDC1, ABHD13, SLC39A7, BBS10, SLC35A3, VCPKMT, POLR1E, SHCBP1, KIF23, MED1, RHEBL1, TAS2R10, BIRC6, STIL, TUBD1, POLQ, MED8, HNRNPA2B1, AIMP2, TAS2R46, FBXO39, TIMCC, TNFRSF13C, MRPS10, ZNF701, ZNF543, PSMC3IP, BMP10, PRR11, HMGXB4, UTP25, SLC6A3, BCAS2, RECQL, ZNF600, CENPE, BCDIN3D, NME1, SBNO1, RCOR2, FBXO43, RHNO1, MFGE8, MSH6, DHX29, RNF103, LYPD8, LBX1, NAA30, ISG20L2, R3HCC1L, LSM8, FEN1, PMS2, DHX35, CCDC15, CPSF6, USP36, GSC, ZNF449, SHMT2, SMC4, PI4K2B, NAA25, MEX3A, MTMR2, PSMD1, TCF20, KDM4D, ZMYM1, GTF2H1, EPRS1, GTF2H3, SEC61G, WDR5B, DNTTIP2, BIRC5, GBX1, EIF4E, POLA2, CELF1, CDC25C, DAXX, HS2ST1, RPF1, TCERG1, NUF2, CDH17, PSMC1, THAP5, NUP205, ATP11C, PCNP, NDUFA9, TNPO3, POGLUT3, UHMK1, ZNF557, TMPO, POLR3C, SLC30A2, POC1A, GGPS1, KHDC4, HYAL3, ZBTB11, ZNF284, FBXO5, MND1, CCT3, SYTL5, ATG5, PLG, ORC1, MEP1B, TRIAP1, EXOSC9, BLOC1S6, GNAI3, MTDH, MATR3, POLD3, AP4E1, ZNF92, CDC73, ORC3, RASA1, ESCO2, EIF4H, GPATCH4, FASTKD1, SAMD9, ACP1, RRM1, ASPM, EXOSC2, GTF3C3, RINT1, RNF216, ZW10, LIPT1, THOC2, RBM12, SPAG5, ZNF736, UBE2W, PDIK1L, PMS1, CACNA1H, RCOR1, ZNF805, PRPF4, GHRH, ZNF230, CASP8AP2, DTL, GRPEL1, TEX12, ADNP, SSBP1, HDX, CEP55, ZNF841, FKTN, NT5C3A, NBPF4, SMURF2, ZDHHC4, IKBIP, GTF2H2, STAG1, FAAP24, TAF11, ALG8, SKA3, SMG8, ATF6, TPSG1, SNRPG, VBP1, CTAG1A, HTR4, MRPL49, CBX2, SFR1, EXOC8, ZNF112, VPS54, ZNF468, PEX11B, FKBP14, METTL4, GMPS, MRGBP, RPLP0, SLC30A4, GABPA, STT3A, LRRCC1, ALG1L2, COL5A2, EYA3, RCC1, NGDN, ADNP2, TXLNG, CEP20, WARS1, MIER1, SLF1, MTERF1, RPL9, ZNF451, EIF2S2, RIOK1, PCDHB9, TAF4B, XPO4, ATM, DCAF13, TFRC, ZNF773, ULK4, NIFK, BBS7, LSG1, GPN1, CHAF1B, GTF3C4, POLR3F, MOSPD1, H4C15, NEIL3, ZNF530, DDX20, BAZ1A, TAF7, ZNF239, LRR1, BUB1B, EGF, MED6, VPS33A, MEF2B, PTTG1, ADAMTS2, GNL3, UBE2D3, ZFAND2A, DBF4, PSMG1, PAXIP1, PLAA, NAT9, GNL2, LYG1, RAB1A, MTFR1, MCTS1, RPAP2, DNAH14, ASCC3, THAP6, ZNF766, DCLRE1C, GLE1, RRH, ZNF75D, OSGEPL1, RASA2, MMS22L, OLA1, ZNF700, LIN54, NOP56, HOXC10, UFM1, UBXN8, TRIB3, TRIM4, BBS12, SFT2D3, ZBED4, SDAD1, ACOT7, RANBP1, EIF2AK2, IPMK, DNA2, GEMIN6, USP25, FBP2, ZNF85, RDH14, DDX18, RPGR, DCAF10, METTL18, TAS2R19, COPG1, WDHD1, GCGR, LHX2, GNPDA2, THAP10, PFDN4, TP53RK, YARS1, PEX1, TAS2R14, EXOSC8, NCBP2, CACNA1I, FLVCR1, ATP7A, XRN2, SRP72, SENP1, H4C7, CLCN5, MOB4, TBCA, CHRNA9, FANCB, ZNF829, DDX46, ORMDL1, PLPP5, ARL9, POT1, SLC30A6, PSMA5, SUMO2, GFM2, TOP3A, SSX1, MTA2, PRKDC, FANCF, ZNF256, ZNF816, SSB, CDKN2A, RAD54L, EIF2B1, TMEM167B, UGCG, PSMG3, HEATR1, LIAS, CDK5, WDR12, COMP, MEX3C, TMEM237, TRAIP, CCP110, METTL21C, EIF2AK3, N4BP2L2, ORC2, CLGN, UBE2V2, NUP155, ZNF527, WDR76, PDK1, BRIX1, ANKRD26, MTX3, COPS3, ESF1, CDC20, PPIP5K2, CHAC1, SLC1A5, HAX1, ZNF549, ZNF605, CENPF, CEP44, GORAB, ZNF417, TPRKB, CEP95, HRH4, GPATCH2, GEN1, TWIST1, H2BC17, CENPP, ZNF709, PABPC4L, ZMYM5, WDR3, YY2, POLA1, DDX49, HMGB2, ZNF207, ZNF737, SUZ12, TXLNA, KANSL2, MPHOSPH10, EED, ARL14EP, ECT2, VDAC1, YKT6, ROCK2, SNX16, HNRNPC, PRMT5, ASNS, UTP20, MYSM1, ITGB3BP, UTP6, MLLT11, BRIP1, CEBPG, HSP90B1, MPHOSPH9, RNGTT, RPL39, CDCA3, ZNF492, GTPBP10, UQCRH, PIGW, TPX2, DDX52, KIF4A, XRCC6, HFM1, PALB2, CDKAL1, RNMT, ZBTB6, ZNF572, H2AC18, TCEANC2, SMARCAD1, SMCHD1, WRN, SMC1B, IQGAP2, CDK7, MNS1, RLF, ZNF317, LAMTOR3, MMADHC, CDK2, E2F7, TOP2A, DDX56, SLC39A1, NUDCD1, DHX15, U2SURP, ASTE1, TIGD6, SLC36A4, GOLGA5, DDI2, HELZ2, TIPRL, PBK, RPP40, SLC17A5, RBAK, PTCD2, LARP1B, USP1, SLC38A6, GTF2H2C, CUL3, ZNF416, PGRMC2, KRR1, CLSPN, SCYL3, ICE1, USP16, CENPC, CDC14C, SMC6, MKI67, UCHL5, ELL3, NRAS, HES3, PARS2, WDR33, MICB, BZW2, SLC35D1, NSUN3, TXNRD1, YAE1, G2E3, POLR1A, CCNT2, PRIM2, MRPL42, DLGAP5, DCLRE1B, ATR, PSMD12, HSPE1, SLBP, ZCCHC4, FOXJ3, TTF1, RBM34, MAGOHB, HSPH1, XRN1, GTPBP4, NVL, ACTN2, ATP6V1E2, DDX1, QSOX2, PSMA7, ZNF569, RAB33B, PSMA6, NAA15, SCML2, ANAPC7, FAM133B, TRIP13, PSMA4, RRP36, HAT1, COX7A2L, CDC45, HSPA4, SMS, TSHR, FOXM1, MLH3, ZNF566, LLPH, RARS2, LARP4, CCDC59, BUD31, SSRP1, SSTR5, RFC3, FASTKD2, PLK4, NCKAP1, GIN1, MITD1, ZNF367, PSMD14, MBTPS2, ORC6, CDC25A, NRN1, ZNF791, AMZ2, PHAX, MRPS35, PIBF1, NME7, ZNF681, SLAIN2, IFT70A, ZNF830, TRIM32, UAP1, ESPL1, KIF4B, EIF2A, HNRNPH2, ZKSCAN4, CSNK1G1, ANKRA2, KNTC1, MGME1, KDM3A, STRAP, FKBP7, PDS5A, RBM26, PSMA1, TAF1, ATF4, PHF5A, AUNIP, UQCRHL, CKAP2L, RMND5A, INTS2, RSL1D1, CCNB2, EBF3, MCMBP, TYW1, SEC63, SPIN2A, TEX30, ATP6V1C1, COX19, CALU, CCDC77, AURKA, HDGF, PPWD1, LY6K, CENPN, RAD1, DNAJC2, POLR2C, ACTR5, HNRNPA1L2, ARL6, XRCC2, TTK, TERT, ALAS1, H2AP, IARS2, ADM2, NR1I3, TMEM126A, CNOT10, WARS2, HARS2, TMEM70, RAD51C, BCAP29, CERK, CHM, M6PR, RNF169, SAXO6, TAS2R50, RPA3, STYX, RLIM, FDXACB1, TRNT1, TMX3, DDX27, ZCCHC9, NUP85, ALMS1, ZNF550, ADAM17, TAF1D, PARPBP, HELB, MAD2L1BP, CPSF3, BHLHA15, DDX55, VCPIP1, EXTL2, UTP4, ZNF626, MASTL, DIAPH3, XYLB, CACYBP, ATG4A, MDM2, TBX5, ANAPC1, AFG2A, GAS2L3, EZH2, ZBTB41, CHEK2, DLAT, JRKL, TAF12, TP73, FANCM, PHIP, P4HA1, RRP15, HOXD9, TNPO1, CHEK1, LYST, SEC22A, EDRF1, MTRF1, ZNF486, BTAF1, TUT4, RFC4, HSP90AB1, CSE1L, NR2C2AP, ZNF473, SRSF10, ZRANB3, KLHL41, PUM3, PAIP1, SLC30A7, SPC25, DHX36, USP48, GLRX2, ATP5PD, MAD2L1, RANBP2, TENT2, DDIAS, EIF2B2, GNPNAT1, COIL, TLX1, CHUK, CUL4B, UBE2T, WDR62, SSBP4, ERH, TTI1, EME1, E2F2, WDR35, CCNB1, CASP7, MELK, NUP160, RBM27, POSTN, SCYL2, ALG6, PARP16, N4BP2, CCT4, CERS6, COA7, MCM8, NOP2, PIK3CA, GPHRB, PPIL4, BOLL, SPECC1L, SSR4, ECEL1, DNAJC13, ZNF14, UPF3B, CENPU, ZNF558, WDSUB1, RPL36, MCM7, FAM76B, ZNF490, XPO5, KIF7, TAS2R43, ZSCAN22, KIAA0586, SUV39H2, MCM6, SNX25, ZNF675, ESX1, TANK, MTCP1, FASTKD4, NMD3, GINS1, DRG1, RRAGC, SNRPB2, TOPORS, ZNF146, NPAT, TXNL1, PPHLN1, CNIH4, POLR1C, MPLKIP, RRP1B, ETAA1, NES, DNM1L, RTCA, FBXO11, CDCA4, DYNLT2, NKX3-2, CMPK1, BOD1, MUC12, PRIM1, ZNF121, KDM4A, SEC31A, COPS2, THOC1, PSME4, DSCC1, ZBTB24, SRP68, TAAR1, ABCE1, PPP4R3B, ZNF354B, DCPH1, POLE3, RBMX, ZNF623, NEMP1, PHF3, NOM1, TUBGCP5, COPB1, CENPK, CEP162, NKRF, ZNF891, MTFR2, USP34, ZUP1, SRPK3, OTUD3, CNOT11, TBK1, DCAF17, ANAPC4, ERCC8, ATAD2, HSPA8, CCNB1IP1, ZMYND19, ZNF90, RPEL1, NKAP, WRAP73, DHRS2, KIF20B, POP1, FKBPL, SETX, THAP2, UBR3, DNAJC10, VRK1, ZKSCAN5, RARS1, HNRNPL, CIP2A, SLC25A32, WDR75, ZNF761, MED21, NAA20, MRPL30, CCT6A, GLMN, ZMPSTE24, EIF1AD, PSMB4, SCFD1, HRH1, SF3B1, NCAPH, CCDC187, ZNF525, TAF1A, DNAAF5, LPAR4, EIF2S3, MOCS3, LSM5, OXSM, LRPPRC, NUP153, CUL2, RRN3, ZBTB26, ARPC1A, BRCA1, KIF20A, ZNF3, MAMDC4, ZNF234, TFG, SMAD4, ZNF644, ZNF670, MAK16, SSUH2, SLC25A14, CDKN3, CD70, SLC25A51, ZNF2, ZNF639, NUS1, ATL2, PIR, ALKBH1, XPOT, SYNCRIP, ACYP1, GALNT4, TBX1, SLC35B3, UXS1, KBTBD2, TPP2, ADAMTSL4, TRPM7, TUBB, ADAP1, ITGB1BP2, IARS1, VTA1, POLR2B, WDR43, ABCB7, ZNF770, INHBE, KTI12, ZNF273, ZFP82, NOL11, E2F6, SET, UBE2C, CNTRL, HAUS3, RNASEH1, TRMT10C, TAS2R30, ZNF614, FAF1, CDK4, POC5, SASS6, ELP2, COPB2, GBE1, LRRC70, BAZ1B, ZFP91, WDR19, TMEM68, IQGAP3, BLZF1, TTC21B, RBM48, MALT1, EXO1, FIGNL1, TGS1, TEX10, HMMR, KIF15, TICRR, DPM1, TYMS, AP3S1, RBBP5, KDELR3, ZNF786, SMC2, ESCO1, ZFP69, ZNF141, UBN2, SUPV3L1, ZNF655, FASTKD5, KIN, BORA, ZNF616, ZFP37, PDIA4, POLR1H, FARSB, ZNF682, NUFIP1, ZBTB39, KIF18A, ZWILCH, MORC3, NAB2, NANP, ZNF91, PRC1, SUCO, PSPH, DDIT3, RGPD3, GPHRA, TAS2R31, RBM4, PYCR1, CISD2, ZNF281, GPATCH11, PUS7, PRP4K, TRIP12, POLE2, PEX13, DAP3, KLHL28, TAS2R8, MAP3K7, EIF3E, PDCD5, SKA1, EEF1B2, INTS4, UBA2, UHRF2, MAGOH, NBPF6, NDUFAF7, ILF2, FANCD2, CENPL, TRMT11, ARL5B, CMSS1, ANKRD49, LYPLA1, ABCC2, PTP4A2, EPC2, TMED2, ZCCHC7, LTN1, CEP57L1, LARS1, SAP30, RPAP3, PMM2, SMN1, PSMA3, PDIA6, CKS2, VMA21, TYW5, HINT1, ANKRD13C, EIF2S1, PAK1IP1, NFXL1, LAMP3, TMF1, MRPL9, PMPCB, PIGN, SACK1D, CCNF, MIER3, NUDT15, ODC1, ZNF669, XPNPEP3, ZNF506, INHBB, PHF14, SRFBP1, RBM44, CCT5, HSPA14, MRPS17, SP3, E2F8, IQCB1, PITPNB, SNRPE, CCNA2, GABPB1, BUB1, RBM45, GOSR1, TNFAIP6, RPF2, TAF5, ZNF567, ZNF836, NEK2, PSMC6, EFTUD2, PUM2, CBX3, ZBED8L, P4HB, DDX53, P2RX5, GATA5, MYO3A, ZNF195, PPP1R14B, YARS2, HERC4, SNRNP40, CCT2, ZNF100, DNAJC16, UBE3C, E2F5, REV1, RAD18, CCT8, TAF1L, CEP76, CHD5, FUBP1, IRAK1BP1, KPNA2, SEC22B, HPRT1, NDC80, ZNF77, RMND1, NAA16, BRCC3, LRIF1, BCLAF1, KIF11, MRPS30, PCNA, FPGT, RAD51, LIX1L, CSPP1, RP9, USP9X, CHAC2, CDC5L, ZNF674, WDR36, RAD50, MIS18A, SACK1G, MTO1, NUSAP1, GUF1, ZDHHC21, IFT81, POLH, ZNF93, DDX47, BMS1, HOXD8, SUMO1, SPSB2, RPS18, METAP1, DUSP19, RANBP9, YRDC, CWC22, LPCAT1, ABITRAM, NUP107, GTSE1, SPAM1, PUS10, ZC3H8, MAZ, EIF2AK1, NCAPG, KPNB1, ZFP69B, ZNF182, RNF139, CENPA, POLK, ZNF560, BAG2, SNRNP48, ZMYM6, PPID, YME1L1, ZNF84, EIF2B3, MMP23B, AFG3L2, ZNF227, SUPT16H, NOL10, NOL8, PTGES3, DENR, HJURP, ZNF547, POLR2D, FADD, DUSP11, RNASEH2B, GPBP1, HMGN4, KIFC1, CDC7, SRSF7, FXR1, PURB, ZFHX4, POLR1F, SF3B6, MED17, MORF4L2, NME2, RAB39A, HAO2, NCAPD2, CDK1, KLHL15, TCP1, PUS7L, HAUS6, PRPF3, ZBTB35, DDX21, ZNF140, ZNF695, TROAP, ZSCAN12, MRTO4, CDC6, ZNF280C, NAT10, SMCR8, ZNF43, MFN1, PRR3, THAP9, NXT1, RAE1, KLHL20, RYK, RIF1, MASP2, HAUS2, SYCE2, NOP58, DNAJC9, PPP2R3C, DHX8
